Source: Rummagene, which extracts columns of genes from supplementary tables. Genes are given as human symbols even where the study used another organism, and not in the table's order.

Genes (11): AGRP CLNK DEFA3 HLA-G IRS4 LTF PCK1 RD3 RIMKLA RXRG SLC2A2
Column: dmso-18-3985.nxml-Table_1-Gene

Paper: PMC12577461
